Paper: PMC5599657
Gene lists read by software from the paper's tables and supplementary files (Rummagene). Names were converted to human gene symbols, whatever the organism studied; row order is not kept.

Column: 41598_2017_12026_MOESM2_ESM.xlsx-Table_S1_Plant_material-Unnamed_4; 41598_2017_12026_MOESM2_ESM.xlsx-Table_S1_Plant_material-Unnamed_5
Caption: Supplementary Dataset 4
Genes (7): DCTN1 KRT76 KRT74 KRT73 KRT77 KRT75 KRT71
